Gene lists read by software from the paper's tables and supplementary files (Rummagene). Names were converted to human gene symbols, whatever the organism studied; row order is not kept.

Genes (1761): ASTN2 ST7L RET TTBK1 GPR34 ZNFX1 NCAM2 SOS1 UBL4A MAFK MDGA1 LIN52 SYNE1 ANXA1 SCN3A TRIB1 TMC6 FMNL2 ATL1 APC2 EFHB NCKAP1L HNRNPL MARK3 DHRSX STK35 PDCL3 WDR6 SPAM1 RBM34 UEVLD ACSL3 MYO1E OBSCN DPP4 HIC1 SMAD5 KCNH1 SMAP2 RAB12 SPEN CRY1 GATC NONO MBD2 STX7 GFRA2 AEBP1 CCR3 MAFB MAP2 ORAI2 FHL3 PDE1C OGA PEPE PTPRT PCLO MEF2D LRRC4 TFPI SYDE2 BCL6 TGFB2 LIPH LYAR STAG2 BIVM PACS1 TNPO2 LMO4 FBXW11 HPS6 ADRB1 RBM38 EPHA5 AGO3 NPAS3 SASS6 CPSF3 XKR4 MGAT3 IRF8 RNF11 ALG11 TWNK LRTM2 IGSF3 KIF7 RAPH1 VEPH1 GPR52 KCNN3 SLC30A9 JPH1 SMAD4 BSN BTF3 WASL OTUD4 DAAM2 HTN1 ABT1 DPP3 BRD2 NTNG1 ACAP2 TPD52L1 DTX1 LZTS1 FTO SPG7 NCOA1 ITPR2 MAGI3 APTX LMAN2 HYI DNAI2 MYO3A HSPA8 MTG2 KLHL2 LAMB4 RIMS1 NXNL2 MAPK8IP1 MYLK CASP3 CHD9 RIDA TEN1 MYADM NOL4 PDE4D TIAL1 SRSF9 PGK1 RORB RBM7 GGT5 ARCN1 YLPM1 PYGB PMS2 MAPK3 FGFR3 TYRP1 PARP3 CCDC88A PSMG3 PDIA4 SYNPR DAPK1 CYYR1 TTLL1 MCTP1 SPHK2 KLF4 OVCA2 TTYH3 GPM6B CLSTN1 DOT1L ULK1 IFFO1 NUP85 MALT1 RBBP8 NHEJ1 DCLK2 MAG GRIP1 PMVK HERC6 AMPD2 EDEM1 TLE1 FOXO4 NKD1 SALL3 EEA1 TLR1 ALS2 DPP6 OPN3 DMD PDE8A VPS4B RCL1 SCGN WDR41 PPOX NUBP1 LIN37 CKAP5 SMG1 CXCR1 SEMA4D ALK PTPRE PABPC1 GFI1 FOS DNAI3 TRAF2 KCNQ3 VWA8 P2RX1 KCTD2 MYCBP CCNI BAG1 KCNB2 TRABD LRRN1 ECE1 NMT1 GAB1 NAT8 BMP4 UBP1 XTBD1 WDR5 GPX8 INAVA VAMP2 COL4A3 TIPRL PREX2 GRM8 EGR4 LATS1 CDR2 FSTL3 SELENOI HIPK3 ACSL4 NMI MAP1B PALM2AKAP2 PTPRF COPE PPP4R4 NUDT7 BAG6 CHKA UBN2 KIF1C TTC4 PPM1B DNM1L UBE2D2 SHC3 LMTK3 SGSM1 CD9 PURG PCSK1 ABCC4 HSPB1 IFI30 SLC52A3 APC AS3MT SUDS3 TNK2 CARM1 SYTL5 GRIK4 EPHA3 CRKL NUP58 NCK1 HGS NFKBIE VDAC2 GPX4 KCNN2 SSH2 UBTD1 SACS UQCRC2 UNC79 DNPH1 PRKDC IRAK4 BDH1 MTMR9 PHKG1 ICA1L BRD3 STOX2 RHOG PCBP3 PLD4 AGGF1 MPEG1 DAG1 SEC13 LETM1 ANO5 DNAL4 CRIM1 JUN SFPQ MAML3 TERT JAZF1 EFHD2 PLAT CWF19L1 DAXX GCAT PLCG2 PPP1R2 RGS3 KIT BAX STAB2 CDC42EP1 TXLNA CADM2 GGH ASPA DHX30 AHDC1 TLR9 CDK15 CSMD1 TP53BP2 GATA3 DISP2 FBN1 HDAC7 BBX MAF1 TUB KNDC1 CIC OGFR SDK2 GLRX3 DRAM2 MAK HERC4 MFN2 MRI1 LAMA1 LTBP3 CUL9 EGR3 SESN1 MARCO MEFV ESYT1 PRELP SRPRB PPRC1 ASTE1 SFXN2 CAPG GSK3B AAK1 WSB2 LPIN1 PQBP1 GABPA ATRN CIITA DLL4 SKI CMC2 TSHZ3 TPRG1L MCU HBA1 BAZ2B LRFN1 ADIPOR2 PCDH9 BACH1 CALN1 BBS9 ADCY9 SORT1 STRN3 SHOX ZHX2 NAV3 ZZEF1 AZI2 FLRT2 AXIN1 PDK2 CAND1 MAPK8IP2 TRIP10 ZFHX4 KLF15 SZRD1 EMX2 F13A1 TNIP2 TFPT DMXL1 MYRF PSIP1 DAB1 PCBP4 KLHL4 MICU2 IRF4 SCN2A ULK2 IL16 ATP6V0A1 PTPRC SCARF2 XPO5 KCND3 CHMP5 SOCS6 RPAP3 PRL LARP6 FLRT1 IKBKE PRDX1 NSMF WNK2 TIPIN CIART GLDC GGA2 LRIG2 REEP2 PSME2 OTOF KAT7 DAB2 TESK2 CCNT1 AIF1L C21orf91 STT3B MYOF CDT1 SH2B3 STAG1 GSTO1 SRC REL IPMK CNN2 UPF2 MBD5 CCND2 NXPH1 TERF2 GPX1 DGKI ANXA5 RIC3 RENBP PLCB3 MANF NCOA4 AP2A2 TACC3 ACER2 TTLL7 GPA33 FABP6 SULT1C2 NAAA RGL1 ELOB FNBP1 HLF OSTM1 SP1 MLLT10 S1PR4 SNX3 ANXA3 FUT8 RUBCNL CELF3 PSMD4 APEX2 PORCN PHF20 MCAM FGD1 CLCN2 CREG1 SULF2 IER2 GBX1 APBB2 AHR SUPV3L1 BLVRB PATJ EGR1 CNTN4 BACH2 LMNA UBE2O IFT54 STOX1 GRK4 SRSF1 FRMD3 PURA WNK4 FGF10 RSPO3 WAPL TFDP1 LRFN2 RGL2 POLR3D PLCH1 CNNM1 UBTF SNX13 SNX19 PRC1 DCC ALDOB RNPC3 GRM7 LAMA2 RSBN1 CTSA MTSS1 MSRB3 MESD SPAG9 LCP1 WSB1 FOSL2 SYTL2 GMPPB TFAP2E MAST2 SCML2 MPV17 RDH12 KCTD3 G6PD CPSF4 CDR2L NRP2 PRDM8 PFDN1 RBM4 TMC7 PTPRM AGAP1 MIB1 AMD1 SPEF1 SCRN3 PDK3 UBE3A MYD88 MDGA2 PSME1 RUNX1T1 NMD3 MTUS2 MLXIP NFKB2 BUD31 BRSK1 UQCRC1 MAP1A WBP4 CSMD3 ACVR1 AKAP9 PIGS ARNT2 LLPH IRF1 C9orf78 AHSA1 FOXN2 SNX2 NEFM RFFL MAST1 PER1 CTBP1 ADRM1 MARK1 EEF1D GID4 NAA10 NPDC1 TNIK WDR45 TRIM2 GPR22 NRAP CLN3 PDE9A HINT3 SUZ12 FERMT3 TYW1 MN1 PURB CEP57 TOX3 EBF3 USH1G TM2D2 GEM NLGN2 MDN1 CMPK2 DDB2 ULK3 TNS2 KCNA5 KLF12 CNGB3 DSCAM SYN2 MYCT1 PPIP5K1 ASB2 DHX37 GJB1 ROBO2 INHBA GSTA3 ITPKC MGMT AGAP3 RALYL REEP3 TMCC1 LEF1 IKZF1 MORC3 P3H1 TET2 ING5 RGS17 ANO4 GFI1B RADIL NAV1 MIER1 LGR4 MGST1 SPOP JMY NIPA2 ERMP1 HK1 AJM1 CNOT2 SIL1 NPR2 NFIL3 USH1C KCNJ3 KEAP1 CPNE3 LRP8 CHST1 CIB1 CHD6 USP9X SYT1 CDHR5 TRMT1L GNPAT RASAL2 TEAD4 OLFM1 EFEMP2 HSPA9 ELF4 MFNG RIMS2 CXCR4 SLC24A2 MLH1 IRS2 PCGF6 RAC1 ASB5 BMPR2 ARMC6 GLIPR2 FRMD8 PIN4 RCAN2 PTBP1 CCAR1 HHATL SYT16 CBX4 CABP7 C22orf23 ELL PLIN3 CBL ASB1 SRBD1 RAB30 ZMIZ2 ABR BMAL1 TEX9 LHX1 PARP9 PKP4 SEC62 AJAP1 CADM3 PLPP2 EIF3K KCNQ2 OMG DPCD LMO7 L1CAM RGN ADAM8 PLK2 SNAP91 PBRM1 SCYL1 FYCO1 TNS3 AGRN GATA2 PDZD8 PRR5 SNX18 NOCT CUX1 PTPRD ELMO1 ABCG2 KCNJ8 NUDT6 ABCD4 ELF1 SLC24A3 APBA2 LYST COPA CETN1 NCOA2 TBCC MED20 RNF31 MYG1 MAPK8IP3 IGF1R JUNB TGM2 DGKK HCN2 CCN2 PKN2 LMX1A WDR17 SENP3 PLPP3 UBXN6 DCLK1 AP1S3 WNT1 VSIR WNK1 HIPK2 KLHL8 RAI2 MED29 HDHD3 ASPNAT CNTN1 PIM2 TRAF3IP2 NHSL2 FYB1 ID1 HELLS GRINA REPS1 EPM2A B3GALT4 ABCC8 TRPC5 RUSC2 MED30 NRIP2 FOXJ2 FAM3C PTPRB SGK1 CD53 PTPRJ GPC1 TBCEL STK10 FBLN1 ANO6 ACLY ANXA4 PHF1 PGPEP1 RSU1 NR3C1 DMXL2 ZIC5 SLMAP EFNA5 KCNB1 BIN1 KCNH7 DDB1 NFE2 LRCH1 DRGX CHUK EBF2 G3BP1 CNN1 CSNK2B TTLL5 ENPP4 SPECC1 CDKL1 PEBP1 RXFP2 SPCS1 UGT8 SHE NAB2 TRAF3IP3 DLG5 EAF2 ALG8 CREM DYM WNK3 GLIS2 PRDM2 PPM1E HCN4 NINJ1 NCF1 TTL RFESD SND1 SRF LYN CCDC3 DISP3 HNRNPR PTPN2 NRBP1 STRN PSD3 ABCF2 IFT80 TANC2 USF2 SCN3B NCAM1 LPIN2 ARRB1 NRIP1 SMPDL3A GFAP PUSL1 HEBP2 UHMK1 TRIM21 POLR2J NFAT5 DDHD1 NPHP4 MBNL3 PPIE SNX33 LRRK1 HPS3 RALA ERBIN RFX2 STC1 SOCS7 PPME1 MAST3 IRS1 SAE1 PAK6 TAP1 NBN CELF4 STX6 LRCH2 EYA3 OLFM2 MYH9 DLG1 SF3B2 KDM1A WFS1 ITPKB KCNH2 XYLB PHF10 TXNRD2 LHX9 ITM2A FAT1 RRAS2 MPRIP TOR4A PCDH1 NHP2 HDHD5 CRK DAPK3 HPS4 ELFN1 DDA1 RDH10 SCNM1 XPNPEP1 PLPP1 MCEE NR1D1 LCA5 HCK NR4A3 CEMIP MTCL1 CYP21A2 SLIT1 EHBP1 DCTN6 NGDN JDP2 HGD PDE4B NR1D2 SOX13 DDX49 ITK MYO5A SUSD6 SV2B CFLAR WDR11 SNPH DDX21 IRF6 CHD8 PRRT2 CXCR5 PXMP2 WASF3 HDAC5 NSUN4 LYL1 STX1B ACSL1 PERP MDH1B RHOB BAZ2A DBR1 TRIM71 HPS5 MNT ABCD2 STAC2 GREM2 CASP8 GRN RGS11 FOXL2 SYT6 NLGN1 AKR1C3 TLN1 HYOU1 MCF2L MINK1 SLC24A4 PHF13 LRP10 EBPL LBX1 BPNT2 HUWE1 TRIM9 NAB1 PLEC PPIC MAGI1 DTX3 TENM2 GRIK2 FGF14 RXFP1 TENM3 DACH2 NAGPA GPR18 COQ8B LIMK1 RHAG LCORL EXOC4 RNF8 SLC8B1 FOSB CGNL1 RSPH3 FOXB1 SPTBN1 C1QC LAYN FMNL3 AGAP2 CCN3 OSR1 STMN4 CIZ1 SBK1 SENP7 NYAP2 ITM2C CRTAP APBB1 TEX2 RSAD2 CD6 RAB3A MSTN RYR3 CERS1 EPHB1 PCDH8 GRM5 MPP3 PAQR9 CLNK KALRN MCL1 TIAM1 NEFL PTAFR SUN1 MLF1 DOK2 SP4 IFT74 PANK2 LCOR CDK14 ARV1 NAMPT DCAF1 PEX5L CLOCK PRKAG2 OAF CMC1 SETD9 NPM1 MYO9B PLEK FGD4 NR3C2 GALR1 VPS54 BPTF KLF13 LNX2 ELL2 MORN4 ERI1 HECW1 FRG1 YIPF1 DGKE ESF1 SLC25A10 USO1 ACAA1 SGCG RAD9A PTPRU BAHD1 CREB1 TRAK1 TTC3 LAT2 CKLF IMP3 MTM1 IFT20 TOR3A PTER RHCG FHOD3 KDM4A HAUS4 FAT3 ITPR1 SRPK2 EPHA8 HECW2 MACF1 KCNA2 TSPO ITM2B LRP1B HELZ2 ADA TAF1 PKN1 IPO5 NTRK2 U2AF2 FBXL3 POSTN NLRC3 GSG1L KLHL6 CATIP BPI DDX51 MYT1 LDAH DPM1 NCOA3 AP5Z1 FAS RLBP1 SVOP RNF34 COX16 GRIA4 PIK3R2 FBXW7 ZAP70 CSPG4 IKZF3 MED10 TUT7 LRP1 HACD3 STIM2 FGF12 FBXL6 EVA1B GMPR BTBD7 FZD8 RNFT1 SKAP2 TCEA3 MEF2A TNKS NCK2 TPTE2 SNX9 CLIC2 RPA2 EPHA6 ZMIZ1 TTC28 SSX2IP CLIC5 INSR PON2 COL4A5 HNRNPC FZR1 CCNH AMER2 HELZ NCAN TPPP3 DGAT1 SNRK IRF5 VAV1 NUBPL HERC1 AP2A1 CUX2 NALCN CBX7 NR5A2 RRAGC PER2 TRIM24 NEIL1 OSTF1 UCKL1 RBL2 PTPRN KLF11 XRN1 SLC26A3 KDM6B FDX1 TPT1 FLI1 VBP1 ARL6IP5 CNTN2 LRP5 MYRIP MTMR1 BRSK2 CALD1 BMAL2 CHIA GCNA MASP2 GNE CASP7 OPN5 FREM2 NRN1 ILRUN ATG7 CDHR2 SOCS1 BCO2 RIMS3 CLINT1 BACE2 DFFA RFX1 AP4B1 BTAF1 MX1 OSBP MMP14 LRP11 AP1G1 XYLT1 HNMT FAT2 GPAT3 CRTC1 ELOVL6 ANXA13 MGLL PCSK7 SP5 TRAF4 CD38 IRAG1 NEO1 FBXO25 PLCB1 ANO3 RPTOR PCIF1 RGS18 RELN IL6R DYSF GOSR2 SCG2 FRY RBM10 HAUS1 GNPTAB GATM PEAK1 HNRNPF POLR1F MEIS2 MEF2C MYO16 ABTB1 MLH3 MIEF1 PPM1H CELF2 COX20 UBR1 ERAP2 LY75 KCTD8 SBDS PTK2 CPAP GRID1 PHC3 MED13 ZMYM2 GDPD5 ANK3 SUSD1 PLCB4 IPO8 FAT4 LIN9 SIN3A ILK WBP2 RBM45 JADE1 RAB3C PTPRH RBM47 LMO2 BIN3 ALDH2 SYF2 USB1 ZEB1 ADAP1 FOXN3 RP2 GON4L ITSN1 FRS2 PPARA SKIL UNC80 FUBP3 MYO1C NME7 SPNS3 ABCB8 PTTG1 RGS9 HLX CRACD ELK4 WASF2 ST18 NAA38 SOX4 ARHGAP45 PSD FLT3 PPM1A NPRL3 ITPK1 BICD1 TCTA NMT2 FER PRRX1 NOD2 JADE3 NCF2 STAT6 ARNT CPNE1 STIM1 GP5 GAS7 STK38 SUPT20H NCBP3 GORAB FRAS1 GAMT CCR4 SPART CDK16 BTG3 DOCK3 ADCY2 ABHD5 ANO10 PLK3 BCAR3 NRCAM MDFIC NSD1 FAXC KCNA1 VAT1 PGS1 RUNX1 EHD2 EFR3B STX4 UPF1 TTLL4 ERC2 PARD3 BATF E2F4 AFF2 SSH1 SPAG1 SOCS5 REV3L BNIP1 STOM MYT1L BIN2 TFCP2 KCNH8 YAP1 CSDC2 NFKBIA ABCC3 OPTN UNC5A COTL1 LMBR1 SF3A2 KRT8 ALDH18A1 MIGA1 PCF11 NHSL1 GPR19 LACTB ANK2 PDGFD SPAG6 AGPS KIF3C SH2B2 PDGFB CASP1 TOMM20 TTC7B TGFB1 CLSTN2 HBP1 SOX6 CSPG5 IMPA1 GALNS LRCH3 RCOR2 BICD2 ADCY1 RRP7A SBNO2 FSCN1 HTR5A PREX1 RBMX2 LIMA1 KLHL5 EFNB2 NDRG3 SORBS3 VIPR2 CBARP HACE1 ADNP2 RIMS4 NUAK1 RUSC1 AQP4 ACAP3 CDIP1 ABCC12 MRC1 SCN4B GAB3 MEX3D UBA6 ESR1 N4BP1 PAK3 FABP9 SLC25A37 PCBP2 PARG KCNV1 PDE7B DUS4L ANO1 DDX5 CDC42EP4 SC5D FEZ2 VWC2L DOCK2 KCTD5 DTX2 SMU1 DDX17 SYK ESS2 GRIK5 INF2 SMAD2 TSC1 NISCH ADCY8 SFXN1 FIGN RFTN1 TMBIM1 RAB20 NSA2 RGMA CHPF2 RGS14 CYLD PARVG JADE2 PARP4 SENP5 TFAP4 PCDH7 TRIO HBB IPO13 SNTB1 NUMBL FAM3A LBR BDNF FBXO16 ANO7 TMOD4 MYO10 BCL9 P4HTM ZNRF2 BFAR FHDC1 RGR RREB1 LHX5 NR4A1 ASAP2 ABCC5 CXCR3 IRF2 KIF5A ERBB3 SAV1 BLNK ASAP1 CXXC1 MPI CIAO2A VAMP3 CERS2 FOXO3 SOST NFIX CD81 EP400 GSAP STAT3 XKR6 RIN3 ZER1 NBEA MYB CLIP2 BCR JUND SYT9 DGKB PAGR1 PPP4R2 CERS5 DPP10 USP18 CTU2 CCNL1 SNX4 STAT1 KCNC1 CLSTN3 ST6GAL1 CPT1A MTCL3 KLF6 DGKQ RBPJ KLF2 ARPC5 EGFL7 SARM1 RAB44 FANCA AMPH UBR5 LARP1 KLF10 WDR20 MAX PANK1 NCOA6 FUS FABP7 ETV7 SNX27 SAT1 ESPL1 NSG1 UFD1 SSUH2 MROH1 SASH3 SLC43A2 ADCY5 P2RY12 TPD52 COX6A1 VHL FRMD5 BNIP2 ANKS3 TAP2 MICU3 NOD1 MTFR1 NXNL1 CPEB4 SNX6 PSMD9 STRN4 ESRRB KCNA3 PTPRO SMOX TOX4 DLK1 EPHA4 WDR76 LMTK1 TUFT1 MSMO1 ARL16 PSMD2 NLGN3 CBS PAQR7 LUZP1 TRIOBP EDNRB RPP14 CNNM2 ATF3 DNAAF2 PPT2 GCC2 AP3B2 TOM1 ADH1A SNX7 WDFY3 LZTS2 PLCL1 RRAD VASH1 BTK TEF ERF SIK2 NACA KMT2C GIT2 MYH10 CRHR1 DAPP1 EMP2 CELF5 HTD2 ZNRF3 GPC5 CYB5A GPD2 LIFR JAK2 RAF1 DEK FNIP1 TRPS1 TXNIP GRIK1 MUTYH REXO5 DOC2B STAT4 FKBP7 PDE3A TADA2B KIAA1217 KIFC3 LSM4 GPR12 ASAH1 DGKD TLN2 TAF4 NEMP1 MAST4 IGFBP3 NEK7 CLU TMED3 MLEC TFRC CHMP6 TFE3 ZFHX3 PNPO ROR2 C1S ATG9A JPH3 DLG4 PDE8B ADARB1 HEY1 RAB4B RBMS1 ZFYVE28 PDXK RAB3D TAPBP CD63 ASTN1 GPER1 BIRC6 TTYH2 TPBG STK26 DFFB NARF ANXA11 NLRC5 MOB3A DACT1 WIZ LARP4 MMS19 DOCK7 SSR2
Column: GCB-28-3007-s002.xlsx-Table_S1-Unnamed_2
Caption: order of magnitude higher than all other species (1679 differentially expressed genes; DEGs, Table **S1**)  Table S1‐19  Click here for additional data file

Genes (763): MACF1 FRMD8 RALA IRF1 DAAM2 CALD1 DMXL2 ESR1 BSN CHKA PDE1C MYLK ERAP2 AKR1C3 SYT6 FGF12 VBP1 ULK1 CIART STAT6 ARL6IP5 TANC2 CPAP KCNA3 RFFL PPM1B SHOX GRN EAF2 DGAT1 GRM8 DTX1 ACAP3 ABCC3 STRN4 CPEB4 PSME2 IER2 LMTK3 GCC2 CKAP5 CCNI FRMD5 SCN2A PORCN MEX3D ALG11 ACSL4 LIMK1 UGT8 IPO5 DDX51 CNTN2 FOSB TLE1 UBL4A CLINT1 UBA6 SPOP UPF1 NCAM2 HLF PPME1 ILK LIN52 PCIF1 CDR2L SP1 BIN1 SBDS CLSTN2 ACLY RNF34 MTUS2 NHP2 JUN LRFN2 ENPP4 SLMAP JUND RBM4 SFPQ ADAP1 ADA HTN1 SAV1 RNF11 TLR1 BTK CRK PHF20 MLF1 OGA LIPH PER1 SSR2 COTL1 NFIL3 BICD1 RXFP1 TAF4 PKP4 FOXO4 FERMT3 NCBP3 TUFT1 STAT3 HDHD5 SP4 AAK1 AP2A1 TXLNA ANXA4 TNIK ACER2 RPTOR GNE CD63 HBB LRRC4 MED30 XPO5 SSH1 PRDX1 SACS TRIM24 KLF15 WNT1 KRT8 CDK16 SFXN1 SNX9 ILRUN TESK2 RAB3D FAT3 WFS1 KDM4A APBB2 UBE3A ELK4 SRC YAP1 PRL PLIN3 PREX1 KLF10 PXMP2 L1CAM FOSL2 TLN2 BMPR2 HBP1 NAB2 NCOA6 SMU1 DPP10 P4HTM CUX2 PATJ ASTN2 UFD1 NAMPT REV3L DHRSX ETV7 BRD3 DGKE KCND3 MAST2 GPX1 CRY1 DLG1 RFTN1 FRAS1 C9orf78 NSMF LMO2 LPIN2 PTPRF SNRK CETN1 KEAP1 FLRT1 RLBP1 C22orf23 TGM2 FBXW7 PDK3 SLC24A4 BPI SPEF1 KCTD5 ITM2B FHDC1 PPM1E MRI1 SLC26A3 CLCN2 ANO1 STK10 TOR4A ERC2 WAPL KNDC1 AMPH ARHGAP45 EPHA5 EPHA4 FYB1 PALM2AKAP2 USO1 LYL1 KLF2 STC1 STAG2 MEF2D HACD3 NSA2 JUNB RIMS3 KCNJ8 PTK2 SEC62 HBA1 ZMIZ2 FTO ELFN1 NEFL GLRX3 ASTE1 FNBP1 LHX1 MSMO1 BACE2 SSX2IP SLC24A3 TUT7 ANK2 TRIP10 HIPK2 PHF1 EEF1D SUPT20H SMAD2 ANO5 TRIOBP DRAM2 MYB TFAP4 FABP7 AP1G1 TGFB1 BRD2 SNPH ITM2C MGMT WASF2 DAG1 CYP21A2 DPP3 POSTN SNX19 MIB1 LRFN1 NFAT5 PTBP1 NTNG1 RAD9A RIMS1 FGD4 LHX9 STIM1 PLCH1 BRSK2 SOCS6 NLRC3 CSMD3 WIZ BTG3 KIF3C ULK2 SLC8B1 FABP9 IFFO1 BPTF PTPRJ ALK CRTC1 SYF2 JAK2 LIN9 IRAK4 HELZ2 SH2B3 FHOD3 TM2D2 MYO5A MYO1C FAT1 IRF8 NR4A1 PLEK MTCL1 IL6R ADAM8 PLCG2 EFNB2 AP3B2 STAC2 WDR5 TTBK1 DUS4L WDR11 TTLL5 KCNA2 PHKG1 PLCB4 PSD ITPKB MICU3 CPNE3 PLAT TRABD TIAL1 PACS1 ARRB1 FZR1 N4BP1 MSTN ERBB3 IRF4 LRP8 BTF3 VWC2L MAPK8IP2 DBR1 SESN1 MAK KMT2C RAF1 PTPN2 AGAP1 LAMA2 GSTO1 RDH12 NHSL2 DLK1 BMAL2 CERS5 NRCAM PCGF6 ALDH2 TACC3 HECW1 AJM1 COX16 NCK1 MDFIC SUN1 CLOCK GFRA2 NAA10 PRRX1 RAB4B SENP3 IRF2 SPAG1 GPR12 CSMD1 TFRC ZMIZ1 HDAC7 SCYL1 MTMR1 KCTD2 DNAAF2 NLRC5 NR4A3 MLEC CREG1 WBP4 CLNK UPF2 MAP2 MTSS1 ANO10 IPO8 EGR1 RBMS1 SNX6 RBM38 VAMP3 RAB3C MDH1B CASP3 BLNK RIC3 TOMM20 HCN2 SPEN DYSF DCLK1 KCNV1 CEMIP ELL2 ANXA3 ICA1L ID1 HCN4 NMI SYT1 BCR RAB3A FER CLU KCNN3 FBLN1 PLCB3 DSCAM CNGB3 RFX1 XRN1 RAC1 ADIPOR2 FMNL2 NINJ1 CIB1 RBM47 MAP1A MCAM RIMS2 TMC6 SNX27 SENP7 APC2 CUX1 CCNH SPTBN1 TMOD4 ELL ASB1 ACAP2 PCDH7 MROH1 BLVRB BPNT2 MYT1 BMAL1 LRP11 DPCD SUSD1 WDR6 GIT2 HSPB1 IFT20 WNK4 DCTN6 NRIP2 TRAK1 DACT1 ELOB RBBP8 LRIG2 ST6GAL1 MTMR9 SYNE1 PLK2 FOXO3 PDXK ANK3 EPHA6 ASPNAT OLFM1 CXCR5 IFT54 CMPK2 MORC3 CARM1 FKBP7 PDE3A NSUN4 SNX4 RBL2 KLHL5 TLN1 CDK14 SND1 JADE3 HK1 LMBR1 PBRM1 CGNL1 SIK2 MYRIP FOS DGKB NCAM1 GALNS MPP3 KLF6 RFESD UQCRC2 DNAI2 GRM7 EFEMP2 MYO3A ATP6V0A1 NRN1 PARD3 CTBP1 HNRNPF MAST1 PPOX TPD52 LRCH3 FUS PCSK1 SH2B2 RBPJ LCP1 NEMP1 LRRN1 RGR ARNT2 NR1D1 STX1B NFE2 FAT2 KCNN2 TNKS AHSA1 REXO5 PARVG MBD5 MARK1 NCAN GATA2 RRAD BCL6 AP4B1 CCAR1 ZMYM2 UBTF WDFY3 GABPA LLPH RREB1 RHCG NFKBIE NBEA ITSN1 BCL9 FZD8 PSME1 WNK2 GPAT3 HERC6 PON2 TSPO DMD PSMD9 CD38 ZZEF1 DCLK2 GNPTAB DMXL1 SYK PRDM2 MESD NEK7 TTC7B LARP1 SPAG9 TRAF4 PEAK1 KCNA1 MCL1 AGRN KIF5A MTCL3 KCNH7 NMT2 LPIN1 SKIL STK26 RAPH1 PLPP2 CHMP6 KLHL8 ADCY2 CFLAR ELF1 PPT2 WNK1 SGSM1 ATF3 VWA8 PAK6 RIMS4 NUDT7 HEBP2 NR3C1 UBE2O MNT PIM2 NRAP LCA5 PTPRO RUSC2 DAPK3 SNTB1 APBA2 MIER1 PLCB1 ACVR1 RHAG PSMG3 PGK1 DCAF1 OSR1 NACA GRIP1 KCNQ2 HYI GID4 MAP1B MPI TEX9 SKI MYH9 COPA ESRRB SNAP91 HTR5A ESPL1 MBD2 PHF13 CDT1 SOCS5 GRIK4 TTC28 CHIA MSRB3 DHX37 EPHA3 MCF2L DNM1L PEPE PIN4 TOX3 NSD1 WASL FRMD3 WBP2 STK38 UBR1 ADRM1 ADCY9 PAQR7 STOM AP2A2 SORT1 CELF5 TRAF3IP2 CXCR3 MTFR1 ABR WDR76 TIAM1 STX7 TLR9 FLT3 RGL2 PRKAG2 SLC25A37 ST7L P2RX1 CALN1 MED29 UNC79 CD81 YIPF1 RNF31 GFI1 BRSK1 HCK SYT16 PDE7B MCU MLLT10 CCDC88A F13A1 TTL CYLD SBK1 GFI1B DTX2 DTX3 ESYT1 TRAF3IP3 STAG1 ARMC6 RORB CHMP5 NFKBIA ADH1A NAA38 GSK3B NCK2 DGKI GGA2 PPIP5K1 DFFB CD53 ADRB1 RPP14 RP2 CKLF SBNO2 SOCS7 TRPS1 LHX5 REL GATC AFF2 REEP3 GRIA4 LARP6 FNIP1 STAT1 CLIC2 PDZD8 ECE1 RUSC1 SZRD1 ACSL3 DOCK7 FOXN3 STMN4 ANXA11 RUNX1T1 CASP7 PER2 MTG2 NCKAP1L JMY NME7 ASB2 COX6A1 LSM4 ING5 MAPK8IP3 TMC7 KCNC1 DDHD1 WASF3 ANXA1 IKZF1 EFHD2 PTTG1 MDGA2 LATS1
Column: GCB-28-3007-s002.xlsx-Table_S3-Unnamed_2
Caption: order of magnitude higher than all other species (1679 differentially expressed genes; DEGs, Table **S1**)  Table S1‐19  Click here for additional data file

Genes (175): TGFB1 WNK1 PSMD9 HECW1 DTX3 PDE8A DLL4 SHE IKZF1 TXLNA GLIS2 KLF11 CD9 KIT PSME1 CKLF FOXN3 MAFK TRAF3IP2 DTX2 SP1 LMO2 MEF2A RNF31 MYH9 APC2 CYLD RRAS2 NR1D2 KCNN3 LYL1 ID1 TPD52 PDE7B DCAF1 AP3B2 TFRC KCNN2 SMAD2 SOCS7 IRF4 PLCH1 RAPH1 ELF1 FER EFNA5 AIF1L CD81 HCK ERBB3 BPTF PKN2 DLG1 PTPRE BTK INHBA BATF ANXA1 ZMIZ2 NFAT5 PTK2 SRC IRF2 CXCR5 ZMIZ1 EFHD2 DLK1 NPAS3 SOX4 CXCR3 DTX1 SOX6 KLF10 TRPS1 KLF6 WNT1 SH2B2 SASH3 LRCH3 JAK2 PREX1 PRDM2 SRF STAT3 EMP2 SH2B3 LYN GATA2 DOCK7 CCDC88A NFE2 RASAL2 TLR9 CASP3 IL6R WNK2 WASL MEF2D BLNK BCL6 SSR2 FLT3 RALA PDE1C NRAP TOX4 CASP7 FNIP1 HSPA8 TAP2 DOCK2 DPP10 ADAM8 IRF1 SPAG6 SOCS6 ADA RAF1 TGFB2 VAV1 TOX3 N4BP1 STAT6 PRDX1 LMO4 PAK6 IRS2 NSD1 PTPRO HDAC7 EFNB2 LMBR1 WNK4 PTPRC MCL1 ITM2B RAC1 MYB PREX2 PCGF6 TNIK NFKBIE RHOG FYB1 ZAP70 RBPJ PLCG2 CD38 MAFB ADRM1 MAPK8IP2 CRK SOCS5 NCK1 PTPN2 HBP1 DLG5 STAT4 NLRC3 STX7 RFTN1 NCK2 STAT1 PFDN1 EGR1 ITPKB PSME2 FZD8 RORB P2RX1 CLNK FABP9 IRF8 PTPRJ BMP4
Column: GCB-28-3007-s002.xlsx-Table_S5-Unnamed_1
Caption: order of magnitude higher than all other species (1679 differentially expressed genes; DEGs, Table **S1**)  Table S1‐19  Click here for additional data file

Genes (21): HECW2 CLIC2 MYO1E CLIC5 CYP21A2 YAP1 AJAP1 HACE1 HERC4 GRN DMXL1 DMXL2 HSPA9 ATP6V0A1 DNM1L UBE3A CLN3 RLBP1 HECW1 RAB20 HUWE1
Column: GCB-28-3007-s002.xlsx-Table_S6-Unnamed_2
Caption: order of magnitude higher than all other species (1679 differentially expressed genes; DEGs, Table **S1**)  Table S1‐19  Click here for additional data file

Genes (23): GABBR2 CACNA1A GABRB1 ADCY2 GABBR1 CACNA1C SLC12A5 SLC38A3 ADCY9 ABAT PRKCA GABRB3 GAD2 ADCY1 ADCY5 SLC6A13 CACNA1B SRC GLS ADCY8 PLCL1 PRKCB GABRA3
Column: GCB-28-3007-s002.xlsx-Table_S8-Table_S8_DEGs_of_GABAergic_synapse_pathway_in_CO2_seep_vs_Control_or_CO2_seep_vs_Storm_for_Ac_polyacanthus
Caption: order of magnitude higher than all other species (1679 differentially expressed genes; DEGs, Table **S1**)  Table S1‐19  Click here for additional data file

Genes (103): SYT14 KLF15 MYO9B EGLN2 TLR2 MTRR IDH3A LZTS1 MAP6 NINJ1 STX16 PTGES2 GHR AGR2 IFT52 INO80 PSMD1 MTCL1 ATXN10 PARL RBM4B GABPA HNRNPD CTSV CRLF3 USB1 RAB10 FARP1 MEOX1 TPRA1 VRTN TMIE DRGX EFNA2 TWF1 GLDN CPEB2 EDEM3 CNOT4 GTF2B HLF BARD1 AGK GATA2 RUSC2 GRM5 GSK3B HNRNPL SRSF2 NMUR2 FGF18 XRRA1 NR4A1 CTNS IMPA1 BMAL2 GPR22 THOC1 LCOR ITK XYLT2 CDCP1 GET1 ETHE1 GBX2 ARRB1 CDIPT ARL14 LARP4 FBLN5 PTCD3 CCR9 APBA2 NELL2 SBK2 PAGR1 CSMD3 KANK4 BTG1 HSDL2 OLFM2 RASA3 ABTB1 SLC30A9 INSC CLTRN KSR2 LRRN1 FHL2 NSMCE4A NHEJ1 MYSM1 DOCK8 DLEC1 ALDOA VDAC2 RUFY3 FNBP1 FLRT2 PEA15 MYNN ATP7A PBX1
Column: GCB-28-3007-s002.xlsx-Table_S9-Unnamed_4
Caption: order of magnitude higher than all other species (1679 differentially expressed genes; DEGs, Table **S1**)  Table S1‐19  Click here for additional data file

Genes (364): NIPAL3 TRPC1 TACO1 SIK2 INVS PCNT WDR1 SCN1B KCNJ1 PCSK9 DDR2 XPR1 NRBP1 TMC6 ANXA5 TADA2A SLC44A2 RLBP1 MEF2A GPER1 TPCN1 GGT1 PARL MYO5A DNM2 DRD5 SNRK KMT2B BCO1 ADK TP73 KDM8 UBE2O ANO7 CILK1 PROS1 MICU2 PARD3B DPP10 LAT2 ABCC5 EPM2A ABCC4 PKD2 SIN3A FOSL1 WNK4 HCN4 BRAF RGS13 NR1D2 SFPQ PER2 PHRF1 MICU3 SLC30A2 EMB ERBIN PACC1 EDNRA MYOF KCNA1 ZNF592 AHR KCNB1 ABCB6 UQCRC1 NIPA1 AVPR2 DNM1L KDM2B GRM5 BCOR COX5A KCNS1 ATP6V0A1 PANX1 PPARA ANO3 CLCC1 MAST3 ESPNL ASPH PLCB4 SFXN5 CLCN6 CLN5 PDZD7 EZH2 VPS45 UNC79 MARK1 NTRK3 PDIA3 ADA FXR1 SLC46A1 CHD1L TANC1 P2RX5 ADRA2A ANK2 PPP1R12A RAB20 QRFPR GSTO1 BMP4 OXSR1 DTNB SNW1 NCOA1 PDE8B CXCR3 PLCG1 TFRC BCO2 LEPR PINK1 SIK3 TTPA SELENON CRY1 PTPN2 G6PD PAX6 TGFB1 ADRB1 LRP2 KDM7A CLIC5 AANAT GRK1 STAC3 ANO6 NRAP STAR ADRB2 ERBB2 NTRK2 SPG7 DPP6 PKD1 FBXW7 KCNK1 ADCY9 TSHR WDR24 HERC4 JPH1 FOXO4 RELB KCNC4 HTT SLC33A1 P2RY13 FGF1 HECW2 EGR4 KCNA2 ANXA1 NOS1AP ADCY8 ANK3 RIPK1 GPR180 PDE9A TLR9 PLCH1 PTPRC XCR1 RGS5 NCOA3 PDE2A SLC24A3 FABP9 PLCH2 GRINA ZMPSTE24 FLNC SLC8B1 ERO1B TADA2B TMC7 CNGB1 APLP2 ROCK2 GRIK4 CCR4 MAGI3 HRH1 SCN3B GRN TTYH3 ANO1 HACE1 MYO5C P2RY12 CLIC2 CCR9 DMAC2 STOM PLCL2 PSMD7 THADA ITPR2 GRID1 NFIL3 KLF10 BTAF1 SPHK2 TEC SLMAP GRIK1 KCNG2 MAK AGTR1 CASP1 SLC25A32 TTYH2 GAS6 MAGT1 SLC66A1 RGS2 ANXA2 COX15 FBXL3 HK1 CCR5 SCN2A ANKS6 BIN1 TPCN2 FLNA SLC30A4 BNC1 NEDD4 KCNB2 ANO10 DDC ASB2 TRPM1 RGS12 FBXO16 RGS11 KCNH7 DMXL1 DPP4 CLCN7 CLN3 ABCC8 KANK4 LRRK2 RBM41 OTOF EHMT1 KCNK3 GRIA2 CIPC ROCK1 ASB10 ARNT DLG5 CHD6 SRRD LGR5 GFPT2 SNX27 MAPK8IP2 LGR6 CFTR RIPK4 KCNJ8 HCN2 DAPK2 HK2 SNTB2 ANKK1 PER1 CASQ2 NIM1K ANXA6 PLP2 RANGRF SLC25A15 ITCH KCNS3 PDE1C CBX3 TRPM6 MELK DAPK1 KIF5A PEF1 CYTIP STK39 ITK IBTK P2RX7 SLC24A2 SLC37A3 RGS4 PTAFR TBCK PHKG1 MMP9 CHD9 SLC35C1 ACE SLC24A4 PLCB1 ERBB3 PLCD1 SLC37A4 RGN TAP2 UBE3A CHUK JUND SCN3A LIPE HNRNPU PRKDC TRPA1 TEF TRPM4 MICU1 TOP2B SCN4B PDIA4 TAP1 P2RX1 RHBG PROX1 ABCC12 NR3C1 COX5B MYO6 EZH1 MCAT PPARG REM2 TOR2A CRTC1 ATP5MG FER STIM1 OGT SLC44A4 DPYD WNK1 RHCG LYL1 USH1G STAC2 KCNF1 GEM ELK4 ADCY2 NMUR2 RELN SLC25A26 NCOA2 TTBK1 LGR4
Column: GCB-28-3007-s002.xlsx-Table_S11-Unnamed_13
Caption: order of magnitude higher than all other species (1679 differentially expressed genes; DEGs, Table **S1**)  Table S1‐19  Click here for additional data file

Genes (1258): OXSR1 KCNK3 LUZP2 SHD PCIF1 PICK1 EXOC8 NAT8 ABCC5 COPS8 SARDH DPP7 TYK2 KANK3 DNAI2 AP3M2 NLRC3 POLR1C GNA14 PTPRJ KLC2 RGS9 PHC3 TFPT MLLT10 SENP2 NSG1 ATE1 HID1 SPEF2 C1QL3 PARP3 AFF4 LZTS2 TACR3 SGK1 XRN1 LRP1 THSD4 DGKK EIF3F DPP10 KDM6A DCAF1 DIP2C DLG4 WDR7 ATRIP FAT2 SPTLC2 MYH10 PDE4D MAFB ARNT FLNC CKAP5 MMP19 DPP3 EI24 IGF1 ZEB2 TTC28 CDC42EP1 ZNRF2 PGAP2 AQR TTC27 MYO9A TTLL6 ELMO1 TTBK2 DVL3 WWC1 SOX10 LNX1 ARL6 CD93 STX8 FER WDR73 BTD ATP7A SGSM1 SNAP91 MIER3 ACSL4 LGI1 MRTO4 PREX1 FURIN RAD54L2 CNTN5 SURF4 XCR1 ROR2 COQ8A HSPA9 EP300 FRS2 TNIP2 TBCB ABCG2 P4HB CHERP MEF2D NISCH CPT1A CPNE8 MTUS2 PIGA PIGC LIAS NELFA MAP7 WDR43 PPIF RAB3D E2F1 WDR91 VDAC2 NDST1 DPF1 SLC25A32 DDX5 REST ALDH18A1 ACAP2 MAPKAP1 MCM8 SYNC SRPX SLC18A1 PI4KA RNPC3 OBSCN ABCC8 SVIL SHOC2 CCPG1 EIF3M VAMP2 SEMA4D LIFR TNNT1 BDH2 MOB2 SGSM2 PARD3 TPCN1 ITPR2 NET1 MIEF1 PUS7 DGKB HES6 MFN2 RAN FTO NPY2R ZNF592 AMOT AP1M1 TLN2 MEGF6 TRIM21 IST1 ELK1 LRRC4 CHUK ADCY9 KSR2 CPVL DDHD1 ONECUT1 PECR TTBK1 BRCA1 CIDEA FGF3 PTPRF OTUB1 MARK4 NFKB2 NDRG1 WHRN SOX4 EPS15 TRIT1 INO80 XRCC3 GAS1 SCN4B GDF10 ELK4 DNM2 CTBP2 EFNA2 REXO1 AGAP3 WDR55 SDK2 MED25 PTPRB NETO1 RUFY2 MTCL3 BICRA SOCS5 BRD1 HIPK3 CISD1 AOC1 BMP7 TPCN2 CCZ1 TACO1 DSC2 WFDC1 NDST4 BIN1 BTAF1 FOXD2 SETD5 MCTP2 MPC1 SOX11 SCN1B CREB1 RFFL EPHA6 TMED3 TRIM8 CSPG5 COCH ST18 FIGN SLMAP NCDN ABCC12 TNS2 CSMD3 DHX37 CD9 MLXIP MKLN1 ECE1 CRTC1 WEE2 BNIP2 REXO4 N4BP1 TESC HAT1 DAB1 DCLK2 SRPK1 PRPF3 NAMPT PHF13 CCS ATP5MG WIZ TSC1 COG1 TLE4 NEK11 IPO4 HINT3 AGPS FOXM1 LAMA5 NFKB1 LRTM2 SOCS7 APC PDK2 LPIN1 AP5B1 GNAQ FABP2 CHDH COX20 STK38 SRC DHX36 SLC30A2 VEZF1 XKR8 KCNH7 CPSF4 APC2 RGL1 NRP2 SND1 LARP1 MTCH2 PARN INTS9 VPS50 PRDM4 KCNJ5 GNL3L MTF1 GDNF GPR18 MEF2A SKIC2 CLCF1 UFD1 EFL1 FLRT1 RNF14 MCTP1 LCMT1 KCNA5 RIOK1 LEF1 CD82 FOXJ3 MED29 IRF6 WDFY1 ABCG1 FBXO15 ADRB1 NR4A3 DHX40 RUNX1 DDX6 TMBIM1 SCGN RC3H1 BOC STIM2 LTV1 AP3S1 MYT1L DQX1 HYAL2 TRMT1 NPHP4 ALS2 DCC GNA13 HMGB2 ASB8 EYA1 TEKT1 FGF13 LUM RPS4X MCAM BPHL CDC42EP3 ASAP3 NEK1 HCN2 SNX5 ARSB NSD1 STT3B MTMR3 CEP85 TFE3 AGTR1 MFAP4 ARAP2 CPEB1 INF2 GAS2 FOXA2 SYT14 GRK4 DOCK7 NEFL LENG8 KALRN HEY1 SLIT1 PKP4 UBR3 REEP5 DGAT1 TENT4A FOSL2 AMPH RDH12 FGL2 APBA2 RSAD1 THYN1 NUP50 PAQR7 TMBIM4 E2F3 SCPEP1 MCM5 UBE2D2 TUT4 SYDE2 PTER ESPN E2F4 TFEC EFNB1 SCLY ERC2 AHSA1 AGAP1 FGF5 CBARP ASAP1 CHST8 ARFGEF1 WNT6 MYO1D MYG1 WDR3 NPY1R GPX6 OTX2 DMXL2 FGD4 OXA1L SRSF9 PRR5 ADPGK CHAD RBM25 FSTL1 ERCC5 DOP1A AS3MT FHDC1 MYO6 ITCH DERL1 PCF11 TERT UBAP2 PKD2 NRDC NCAM2 PREB HERC1 USH1C GALE NR0B1 FYB1 BAZ2A PRC1 ACAP3 ANKH CNNM4 CHKA SRSF4 FBLN1 FOSB RCAN1 ATL1 VLDLR XPR1 TEX30 UBE2S JUN IER5L EFNA4 CREG2 ECT2L FBXO11 LMAN2 PIAS1 RAB9A CPXM1 RCE1 PCNT CLDN1 NDNF SRRM2 IFT56 INSC TJP2 WBP4 CNTD1 PGAM1 PLB1 TIAL1 IFT88 ATP23 DECR2 STK26 DOK4 JADE1 NR1D2 UST CALCA GRB14 PTBP3 ACKR4 CNDP2 DOCK8 PKP1 RGS3 MAST4 BICD1 CNOT6 SMN1 TRPT1 PACC1 EFNA3 TBX19 PLEC TTLL5 IFI30 TEN1 GAK KCND3 EMSY PTPRU MAGI3 ABCA4 NTNG2 GALK1 RASD1 TTC9B KCMF1 PTTG1 WDR25 TLR2 CNPY1 EXOC4 MBD5 GSTA3 TRPC5 XYLB CDK15 DHRS3 NUB1 GNAI2 CPT1C NCOA1 MRTFB SKA1 RBM24 UBTF ANO4 TTK FBXO4 PGK1 NCOA3 NFASC FADS6 GPHB5 ZHX1 CD38 GSK3B PUS3 THBS2 CHST3 PIGN ECM2 FGL1 RFTN1 TUB PABPN1 EDNRB CNTN3 TRIM71 ECH1 HNRNPL ATF4 TP53RK CPNE3 CPNE1 XRRA1 NCKAP1L IL3RA GLI1 PRKX TMEM259 MXI1 SCLT1 ARRB1 DKC1 PSME3IP1 SOX9 AACS MYD88 SPAG5 BMP2K WAC NFKBIA GRM8 TASP1 CANX GINM1 GEM IRF4 GAS7 TRIP6 BRD2 TMCC1 WDR41 STX6 GPSM2 ASAP2 CABP1 WDR97 PTF1A KCNH4 KCNH2 PNPT1 PPM1B TEX2 FMOD TEFM BUD31 PPP1R2 GBGT1 RADIL RGS17 STX10 ACOX1 SLC52A3 ASPH ACSL1 RBL2 PCDH8 FGFR4 KCNQ4 HIP1R SYN3 GCNT4 ANXA1 ARSA H2AX FBXO3 TAGAP HGSNAT NHSL1 LCP1 GRM7 GPR4 MPP4 FCHO1 ALK MET PRSS3 CHEK1 MAX CMC1 RBPJ MED4 TUFT1 PAX8 AVPR2 PAX6 KCTD5 ACSL3 LHX3 ESYT1 XKR4 NEDD9 OGA LCE1B PREX2 SIK2 SIAH2 SOX6 PCBP4 GDPD5 DYSF NCOA2 LTBP3 NSMCE4A MTRR NPR2 ST3GAL3 HK1 FUT7 IRAG1 MORN4 EFNB2 TRAF2 SBDS FUT4 ANK3 TMED2 NINL TXLNB PDS5A GINS3 LAYN RSPO2 MBTD1 NDOR1 BIRC2 MARCO TEAD1 GHRHR RNF5 NRG3 PHC1 OPRD1 UNC80 TFB2M VPS54 DMD TYRP1 CSPG4 VBP1 TMUB1 STAG2 PMEL CIB2 NPAS3 SLC30A9 YAF2 ABHD4 RBM41 NID2 INTU FANCA P2RY10 DNAL4 TASOR RNFT1 WASF1 NINJ2 AGFG1 MYOM3 HPS5 SMC2 UBE2N TFAP2E SUDS3 VAV2 MSL2 TAFA2 ETFA OPN5 RMP64 ABCA1 ACAD9 CLCC1 KIF5A NXPH1 SCAI CNTN4 MCF2 HNRNPC LRP8 ZNRF1 MMP13 PAGR1 PIGG ISM1 PPM1A WNT7B UQCC1 KLF4 TPM1 PI4KB SLIT3 CARM1 ACSS2 MAU2 DCLK1 PUSL1 SRBD1 BMI1 ZPLD1 ILRUN FOXN3 IGFBP4 HK2 CIZ1 KIF2A GCC2 INSM2 FBXO2 UFSP1 ELMO3 ABCC3 CYLD FOXP2 RAE1 EIF3D MAML3 MBD2 LYN ATAD2 COQ3 HSPB8 NT5C3A GRIK1 ARSK TEAD3 RSBN1 NUTF2 NFXL1 FXN BTK LIPH MITF SDR16C5 CETN1 DLEC1 NIPBL GLIS1 RSPH3 CAPZB LMX1A MLH3 S1PR3 MGAT1 MEF2C CASP1 RALYL HTR5A H2AC25 CTR9 ACYP2 KIN IAH1 SPTBN1 MAIP1 KCNC4 CH25H MED15 TADA2A EIF3A CCND2 RAPH1 PALM2AKAP2 CHCHD4 RIMS2 ANXA4 ETV1 POMT1 MARK1 GFI1 ROBO2 SPAG6 PPIP5K1 GRIK2 KTI12 FLNA RDH14 PER2 PHF3 SPHK2 RPP30 FBXL7 RAB28 TMX3 SPNS3 MMP14 FMNL2 DHRS7 MDGA2 NID1 PALD1 CTBP1 WDCP KCNF1 GNAS BNC2 PHKG1 DCTN6 STAT3 PPP1R13L PTEN MTPAP ZMIZ1 TENT4B UTP25 UBR7 NOCT PSD MMP16 ARSI BCCIP PEX5 COL4A3 THBS4 IDH3G SMAD2 WDR37 PKN1 ATG7 CMC2 SCN2A LETM1 DOK2 TBX15 NXPH4 RHCG NLGN2 OCLN NDST2 FLII MED13 FGF12 PARP12 SNAI2 MASP2 ELOA MPPE1 L1CAM KCNB1 EFNA5 WNK1 NSF EPHA8 IGFBP3 TXNRD2 ITPR1 PIGO DCP2 GPR22 NLGN1 CERT1 MYRIP HDAC5 MAK FLI1 UBTD2 SNX12 CBY1 FGF18 PFDN4 DDX43 MEX3C RBP2 TOX4 HERC2 UBN2 ARL16 DNM1L PSMF1 KCNJ9 TAF3 PAWR RSPH9 FHOD3 FBXO21 AHR STAC2 KMT2E PGM3 BRD8 BUD13 CCDC9 PUS10 RBCK1 CERKL RUFY3 PANK2 HNF4A SYNE3 SPAG1 TRIP10 GRAP2 RAB21 CHD3 PARL TF STRC DDX1 ZMIZ2 VOPP1 MUTYH MOS SSX2IP NPR1 ADCY3 GPA33 WAPL DLL4 CADM3 FN1 EXTL2 MECP2 PXDN SKP1 EFHC1 SNX25 TTYH3 MAG SNX1 OXSM SPAG9 MARK3 UQCRC2 LRBA BCL6 IMPA1 ULK2 CNGA3 SQOR FSD2 LRP12 CPSF6 GLRX5 ADCY1 RAF1 YRDC SLC24A3 BAMBI ATG9A DOCK4 TIE1 FABP9 KCNQ3 IFFO1 C4BPA NME2 STMN4 MED11 WDR70 CPLX3 STAC3 SBK1 DDX54 VPS18 RXFP1 NTRK3 WDR17 CCR6 DMBT1 AP3B1 LAMC1 BICD2 RANGRF ABHD3 HECW2 DOK7 FAT1 LFNG MEN1 TMEM67 PRDM2 TTLL3 EPHA2 ZZZ3 UBXN1 TRIO AASS STMN1 CHIA ANO8 ATRX TAB1 TPT1 PPIL4 KRT8 ILF3 SNW1 CNOT3 KLHL4 VAV1 LMO1 SIN3A TCEA2 NRN1 PGAM2 TAF1C CORO7 BEND5 DHDH PPIA PTPRK ADPRH PDE9A CLSTN2 RBMS3 TRPC7 CADM4 TACC2 STIM1 LGR4 POGZ FIG4 MPP2 EIF3H MAST2 P2RY1 ERBIN PTPRD MATN4 ATG4C MIER1 GSDME ZNRF3 MAK16 CUL4B PDE12 ABCC9 LHX4 HDAC7 CARTPT JPH3 SOS1 ARAP1 AXIN2 AAK1 TCF15 RHOT1 CRACD RUFY1 GPX1 EEFSEC GRSF1 IRF2 MORC3 FNBP1 ANKRD33 SYT7 CHAF1A NSUN5 NTRK1 NOA1 THOP1 FBXO8 PDE2A DHX32 MTDH CREB5 RAB31 RIPK1 HADHA KDM6B POLR3E NPC1 CCR5 RSPO3 GRM5 PMM2 KCNG2 PEX7 LRP1B GPC5 GGH APBB3 DHX15 EPHB1 LMX1B CDHR2 CHMP3 NQO1 TBCD MMP2 OCA2 ELOVL6 PRPF19 LARP4 STT3A PROX1 MRC1 UACA PRG4 XPO5 TLX3 PSPC1 HUWE1 DGKZ HOOK3 ELF1 BMAL2 CERS2 RBM34 HELQ METRN HHIP SYNE1 GPD1L NHS PRKN NTRK2 CXCR1 TMTC4 CCDC88A NEU4 PELP1 RBM14 PRPF31 NOL4 TEF FOXO3 TFPI CXCR3 MXD4 TRPM4 ACTN1 NELFE OSBP2 GRB2 SNX13 SLC43A2 HBEGF LHX6 OXR1 TAF1 DUS2 NUP58 CNOT8 TLN1 MDGA1 SLC44A2 NBAS RBBP5 DOC2B FOXD1 LHX9 NPTXR PIK3R2 DHX35 IPO7 FAM3A CWC27 TAPT1 TRRAP LRP4 UCP2 RCN1 PGGHG CEP95 SRRT DDX27 ARFGEF2 GRM4 HMCN1 ASMT SGPP1 PON2 AMFR LRP5 TIAM1 TRMT44 SMAD6 MCU S1PR1 CHRD RCOR1 BMPR2 MSH2 NUF2 NIPA1 ACBD6 PLCG2 CDCA4 CCNG2 TRIM2 XYLT1 POLR2I EDA TDG
Column: GCB-28-3007-s002.xlsx-Table_S12-Unnamed_2
Caption: order of magnitude higher than all other species (1679 differentially expressed genes; DEGs, Table **S1**)  Table S1‐19  Click here for additional data file

Genes (220): CHUK ABCB8 PLCB2 DMD SGK3 GRIK1 NOCT MPC1 EGR4 HK1 RBM41 CRHR2 FGF12 SHD GRK4 PKD2 KCNA5 MINK1 PACC1 SLC25A32 OPRD1 RALYL CLCC1 DYRK2 MAX SLC31A2 KCNK3 PAWR PSMD1 KCND3 AHR GHRHR ATF4 STIM2 UCP2 TTYH3 CARTPT ELK4 TOMM40 TGFB3 NTRK2 TPCN1 JUN PLCE1 CREB1 ANO8 SLC44A2 SLMAP NIPBL PARL ABCC5 ASIC3 CHERP NQO1 TGFB2 PPIA HUWE1 NCOA3 GSG1L NETO1 EP300 DMXL2 HK2 HNRNPL PER2 ADCY3 SCN1B SNW1 KCNQ4 MYO6 SNTB1 HECW2 AREL1 FOSL2 PLCL2 GRAP2 BNC2 PPIF RPS4X KCNG2 ANO5 DYSF TACO1 RAB9A TRPM2 WASHC1 CLOCK MAIP1 MARK2 SOX14 KCNC4 ADRB1 PHF2 RIPK1 KCNH7 MEF2C ABCC3 RHOQ GNAQ CLCN5 SCN2A TADA2A NPY2R GRN PHRF1 MARK3 CLIC5 KCNF1 NIPA1 ANKH ITPR1 ABCC9 JPH3 GPD1L AMPH NTRK3 DLG4 NEU4 GNA14 KIF5A GRM5 CASP1 CCR5 KCNJ9 CCR6 FABP9 RBM47 ATG7 NT5C3A KDM2A KCNJ5 STAC2 CRTC1 THADA ATP5MG ATP7A TPCN2 MARK1 DDX5 WNK1 STIM1 TANC2 KCNH4 MEF2D CMC1 MYH10 ABCC8 SIN3A CAB39 TRPC4 XCR1 ERBIN ITPR2 CNNM4 PARD3B PPP5C MAGI3 HMGB2 GEM PDE4D DPP10 SCN4B MEF2A CBX5 NCOA2 PATJ TRPC7 STAC3 PEX5 TRPC5 ADCY1 TESC CXCR3 PEX5L TRPV1 SLC24A3 ASB5 NR1D2 ITCH KCNH2 JPH1 KDM5C NFKB2 RAF1 XPR1 MAK ARL6IP5 ATG5 BIN1 EPHB1 UNC80 WNK3 KCNK9 RAB38 ARNT VAMP2 HLF NR0B1 TEF FLNA FLNC FOXO3 KCNS2 SIAH2 GRM7 DOC2B TMC3 TRPM4 ADCY5 AGTR1 TRPC6 TOP1 PLCG2 VDAC2 PPIE MIB2 OXSR1 RGS9 AKAP6 SLC30A1
Column: GCB-28-3007-s002.xlsx-Table_S13-Unnamed_2
Caption: order of magnitude higher than all other species (1679 differentially expressed genes; DEGs, Table **S1**)  Table S1‐19  Click here for additional data file

Paper: PMC9310587
